Source: Rummagene, which extracts columns of genes from supplementary tables. Genes are given as human symbols even where the study used another organism, and not in the table's order.

Genes (1847): AANAT, AARSD1, ABAT, ABCA1, ABCC2, ABCD2, ABCG1, ABCG5, ABHD6, ABR, ACAA2, ACACA, ACADVL, ACD, ACER2, ACOT12, ACOT2, ACR, ACSF3, ACSL1, ACSL4, ACSL6, ACSM5, ACSS2, ACTA1, ACTB, ACTN4, ACVR1B, ACVR1C, ACVR2A, ACVR2B, ADAM17, ADAMTS1, ADAMTS5, ADAR, ADARB1, ADCY1, ADCY10, ADCY2, ADCY8, ADCY9, ADCYAP1, ADD1, ADGRL3, ADH1C, ADH6, ADH7, ADHFE1, ADIPOQ, ADNP, ADORA2A, ADORA2B, ADRA1A, ADRA2C, AFG3L2, AGAP3, AGER, AGO2, AGRN, AGT, AGTR1, AGTR2, AHCYL1, AHI1, AICDA, AKAP6, AKAP8, AKR1C3, AKR1C4, AKR7A3, AKT1, AKT2, ALAD, ALB, ALCAM, ALDH1B1, ALDOA, ALG10B, ALK, ALOX12, ALOX15, AMHR2, ANAPC10, ANGPT1, ANGPTL8, ANKRD1, ANKRD13B, ANKRD17, ANO9, ANXA1, AOC2, AOX1, AP1G1, AP2B1, AP2S1, AP3D1, APBA1, APBB1, APC, APC2, APLF, APLN, APLNR, APOA1, APOA2, APOA4, APOA5, APOB, APOBEC3A, APOBEC3H, APOC2, APOC4, APOE, APPL1, APPL2, AQP1, AQP9, AR, ARAP2, ARF1, ARF4, ARG1, ARHGAP1, ARHGAP6, ARHGEF16, ARID3A, ARID5B, ARL6IP5, ARL8B, ARNT, ARRB1, ARRB2, ARSB, ASCL1, ASNSD1, ATF3, ATF4, ATF5, ATF6B, ATG13, ATG14, ATG5, ATG7, ATM, ATP11C, ATP1B2, ATP1B3, ATP2A2, ATP2B1, ATP2B4, ATP5F1D, ATP5F1E, ATP5IF1, ATP5PB, ATP5PO, ATP6AP1, ATP6V0A4, ATP6V0B, ATP6V0E2, ATP6V1C1, ATP6V1G1, ATP6V1G3, ATP8A1, ATP8B4, ATR, ATRX, ATXN2L, AURKA, AURKAIP1, AUTS2, AVIL, AVP, AVPR1B, AZU1, B2M, B3GAT1, B3GAT2, B3GAT3, B3GNT5, B4GALT6, B4GAT1, BAG3, BAG4, BAIAP2, BAK1, BAP1, BATF, BAX, BBS4, BCAP29, BCL11A, BCL11B, BCL2, BCL2L1, BCL2L13, BCL6, BECN1, BEND3, BGLAP, BHLHA15, BHLHE41, BHMT, BID, BIN1, BLOC1S6, BMF, BMP10, BMP2, BMP4, BMP5, BMPR1A, BMPR2, BNIP3, BOK, BOP1, BRAF, BRCA1, BRD4, BTLA, BTN2A2, BTRC, BUD23, C14orf39, C1QBP, C1QTNF2, C1QTNF3, C4BPB, C5, C8orf88, CA2, CA6, CACNG2, CACNG8, CALCA, CALCR, CALM1, CALM3, CAMK1D, CAMSAP1, CAMSAP3, CAPG, CAPZA1, CARD10, CARM1, CARMIL2, CASC3, CASP1, CASP8, CATSPER1, CAV1, CAV3, CBL, CBLC, CBLN1, CCAR2, CCDC78, CCDC85C, CCL15, CCL19, CCL24, CCL4, CCL5, CCM2L, CCNA1, CCNB2, CCNK, CCNT1, CCR2, CCR3, CCR6, CCR7, CCT5, CD109, CD14, CD160, CD164, CD177, CD1D, CD200, CD226, CD244, CD3G, CD40, CD63, CD74, CD83, CD96, CDC14C, CDC20, CDC42EP1, CDC42EP3, CDH22, CDK12, CDK5R1, CDKL1, CDKN1B, CDKN1C, CDON, CDX2, CDX4, CEACAM3, CEBPB, CEBPE, CEBPG, CELF1, CELF3, CELSR3, CENPE, CENPI, CENPK, CENPS, CEP120, CEP131, CEP43, CEP83, CERS1, CETN3, CFL1, CFLAR, CGA, CGAS, CHCHD10, CHD5, CHD7, CHERP, CHGB, CHI3L1, CHIA, CHMP2B, CHMP4B, CHODL, CHRM3, CHRNA7, CHRNB1, CHRNB2, CHUK, CIBAR1, CIDEA, CIRBP, CIT, CITED1, CKAP2, CKAP5, CLASP1, CLCN3, CLEC16A, CLEC4E, CLEC4G, CLIC4, CLIP1, CLN3, CLPTM1, CLU, CNMD, CNOT1, CNOT6, CNOT7, CNOT8, CNP, CNR2, COBL, COL10A1, COL11A1, COL1A1, COL21A1, COL2A1, COL4A1, COL9A1, COLQ, COPA, CORO1A, COX11, CP, CPLX2, CPNE9, CPS1, CPT1A, CR2, CRB2, CREBL2, CRHR1, CRKL, CRLF2, CRY2, CRYGB, CSE1L, CSF1, CSF3, CSHL1, CSN3, CSNK1D, CSNK1G2, CSNK2A1, CSPG5, CST11, CST5, CTNNA2, CTNNB1, CTNNBIP1, CTNND2, CTNS, CTR9, CTSC, CUL3, CUL4A, CX3CL1, CXCL10, CXCL12, CXCL8, CXCL9, CYB5A, CYB5R4, CYBA, CYBB, CYC1, CYP11B1, CYP11B2, CYP1A1, CYP1A2, CYP1B1, CYP24A1, CYP2A6, CYP2C18, CYP2W1, CYP4V2, CYP51A1, CYP7A1, DAB2, DAB2IP, DACH1, DAG1, DAGLA, DAPK1, DAZ4, DBH, DBT, DCANP1, DCC, DCN, DCP2, DCTN2, DCUN1D4, DCUN1D5, DDB1, DDIT3, DDIT4, DDR2, DDX20, DDX39A, DDX3X, DDX54, DEFA1, DEFA1B, DEFB1, DEFB103B, DENND1A, DENND1B, DENND5A, DGAT2, DGCR8, DGUOK, DHX36, DHX9, DIS3L2, DISC1, DKC1, DKK1, DLAT, DLC1, DLD, DLG1, DLG3, DLL1, DLL4, DLX2, DLX5, DMBT1, DMD, DNAAF4, DNAJB11, DNAJB12, DNAJC10, DNAJC27, DNAJC3, DNLZ, DNM2, DNMT1, DNMT3B, DOCK8, DOLPP1, DPPA3, DRAXIN, DRD2, DRD3, DRD4, DSC1, DSG4, DTNBP1, DUOXA2, DUSP1, DUSP10, DUSP18, DUT, DVL2, DYNC1I1, DYNC1LI2, DYNLRB1, DYRK2, E2F1, E2F2, E2F7, EDA, EDDM3A, EDN1, EDN2, EDN3, EEF1AKMT3, EEF2, EFNA1, EFNA5, EFNB1, EFNB2, EFNB3, EGFLAM, EGFR, EGLN2, EHMT2, EIF2AK4, EIF2S1, ELF2, ELN, ELOVL4, ELP4, EME2, EMILIN1, EMP2, ENG, ENPP1, ENTPD6, ENTR1, EP300, EPGN, EPHA1, EPHA3, EPHA4, EPHA5, EPHA6, EPHA7, EPHB1, EPHB2, EPM2AIP1, EPN1, EPN2, EPO, ERBB3, ERBB4, ERCC6, EREG, ERG28, ERLIN2, ERMAP, ERN2, ESPL1, ESR1, ESRP2, ESRRA, ESRRG, ETFA, ETS1, EXD1, EXOC7, EXOSC2, EXOSC6, EXPH5, EXTL1, EXTL3, EZR, F2RL1, F3, FABP2, FABP4, FADD, FAM107A, FAM111A, FAM168A, FAM20C, FANCA, FANCB, FANCF, FASN, FASTKD2, FBLN5, FBXL2, FBXO22, FBXO6, FBXW7, FBXW8, FCER1G, FCGR2B, FDPS, FDXR, FERMT1, FEZF2, FGA, FGD2, FGF10, FGF19, FGF23, FGF8, FGF9, FGFR1, FGFR2, FGFR3, FGFR4, FGG, FGL2, FGR, FLCN, FLNA, FLT3LG, FLT4, FMC1, FMN2, FMR1, FOS, FOXA2, FOXB1, FOXC2, FOXF1, FOXG1, FOXN4, FOXO1, FOXO3, FOXP1, FOXP3, FRMD7, FRS2, FSD1, FSTL4, FYB2, FYN, FZD10, FZD2, FZD5, FZD7, FZD9, GAA, GAB2, GABARAP, GABBR2, GABRG1, GABRG3, GAD2, GADD45G, GAL, GALE, GAPDH, GAS6, GATA1, GATA2, GATA3, GBA1, GBP5, GCK, GCLC, GCM1, GCN1, GCSAML, GDE1, GDF9, GEM, GFAP, GFRAL, GGTLC3, GHRH, GHRL, GIPR, GIT1, GJA1, GJA4, GJB3, GJB6, GLCE, GLI2, GLMN, GLRA2, GNA14, GNAO1, GNB1, GNG3, GNL3L, GOLPH3, GOPC, GORASP2, GOSR2, GPC1, GPC3, GPLD1, GPNMB, GPR149, GPR155, GPR15LG, GPR183, GPR27, GPR32, GPR35, GPR37, GPR55, GPR62, GPR65, GPR83, GPR88, GPS2, GPSM2, GPX1, GREM1, GRIA1, GRIK5, GRIN1, GRIN2A, GRIN2B, GRK1, GRK2, GRK4, GRM7, GSC, GSK3A, GSK3B, GSN, GSTM3, GSTP1, GSTZ1, GTPBP4, GUCA1C, GZF1, GZMA, H1-4, H1-6, H2AZ1, H2BC3, H3-3B, H3C13, H4C11, H4C12, H4C4, HACD3, HAMP, HAND2, HAP1, HAS1, HAS2, HAX1, HBA1, HBEGF, HBM, HCLS1, HCN1, HDAC1, HDAC2, HDAC8, HDGFL3, HECW1, HEG1, HELB, HEMK2, HERPUD1, HES1, HES6, HEXIM1, HEYL, HFE, HGF, HIF1A, HIF1AN, HINT1, HIP1, HIPK1, HIPK2, HLA-B, HLA-E, HLA-F, HLA-G, HMBOX1, HMGB2, HMGB4, HMGCR, HNMT, HNRNPA0, HNRNPA1, HNRNPD, HNRNPU, HOOK2, HOXA5, HOXA7, HOXB1, HOXB7, HOXC11, HOXD11, HOXD3, HPGD, HPGDS, HPRT1, HPSE, HRAS, HRH1, HRK, HSD3B1, HSPA1A, HSPA1B, HSPA5, HSPB1, HSPD1, HSPH1, HTATIP2, HTR1D, HTR2A, HTT, HUS1, ICAM1, ID1, ID2, ID4, IFIH1, IFIT2, IFITM2, IFNA13, IFNA16, IFNA2, IFNB1, IFNE, IFNG, IFNL1, IFNL3, IFNW1, IFT122, IFT140, IFT20, IFT74, IGBP1, IGF2, IGFBP3, IGFBP5, IKBKB, IL10, IL12B, IL12RB1, IL13, IL15, IL17RA, IL18, IL19, IL1B, IL1RAP, IL1RAPL1, IL21, IL22RA2, IL23R, IL27, IL2RA, IL33R, IL36B, IL36RN, IL4, IL4R, IL5, IL6, IL6ST, IL7, ILK, INHA, INHBB, INPP5F, INPP5J, INPP5K, INS, INSIG1, INSM1, INSR, INTS12, IP6K3, IPO5, IQGAP1, IQGAP3, IQSEC2, IRAG2, IRAK4, IRF1, IRF5, IRGM, IRS2, IRX4, ISG15, ITGA2, ITGAM, ITGAV, ITGB1, ITGB1BP1, ITGB2, ITGB3BP, ITPA, ITPKA, IVD, IVNS1ABP, JAG1, JAK2, JAM3, JSRP1, JUP, KANK1, KARS1, KAT2A, KAT5, KAT6B, KATNB1, KCNA1, KCNA2, KCND1, KCND2, KCNE1, KCNH1, KCNH2, KCNH8, KCNJ14, KCNN2, KCNQ1, KCTD21, KDM6B, KDSR, KEL, KHDRBS1, KHDRBS2, KIF11, KIF14, KIF22, KIF2C, KIF4B, KIT, KLF2, KLF4, KLHL24, KLK3, KLK5, KMT2B, KRAS, KRIT1, KRT16, KRT5, KRT8, KSR2, KTI12, L3MBTL2, LAMA1, LAMB2, LAMTOR5, LAPTM4B, LCE2B, LCN2, LDHA, LDHC, LDLR, LDLRAD3, LEF1, LEO1, LEP, LETM1, LFNG, LGI3, LGMN, LHB, LIF, LIG1, LIG3, LILRA2, LILRA3, LILRB4, LIMS1, LIN28A, LIPC, LMOD1, LMOD2, LNPK, LOC102723475, LONP2, LOXL2, LOXL3, LPAR3, LRCH1, LRIG1, LRP1, LRP5, LRP6, LRRC61, LRRC8D, LRRK2, LRRN3, LRRN4, LRSAM1, LRTOMT, LSM10, LSM4, LSS, LTK, LTO1, LUC7L2, LYPD1, LYPLA1, LZTS1, MACF1, MAD1L1, MAD2L2, MAGI2, MALT1, MAP1A, MAP1LC3A, MAP2, MAP2K5, MAP2K6, MAP2K7, MAP3K12, MAP3K20, MAP3K8, MAP9, MAPK1, MAPK14, MAPK3, MAPK7, MAPK8, MAPK8IP2, MAPKAPK5, MAPRE2, MATN1, MAZ, MBTPS1, MC4R, MCAT, MCL1, MCM2, MCMDC2, MDM2, MECP2, MED1, MEF2C, MEI1, MEIOC, MEOX2, METRNL, METTL3, MFN2, MFRP, MGAT5B, MIEF2, MIF, MINPP1, MKKS, MLYCD, MMP10, MMP14, MMP20, MMP8, MMUT, MOGAT1, MOS, MOV10L1, MPL, MPST, MRPL15, MRPS16, MRPS27, MT-ATP8, MT-CO2, MT-ND3, MT3, MTIF2, MTM1, MTNR1B, MTOR, MTR, MUC6, MYB, MYBPH, MYC, MYH10, MYL3, MYL9, MYLK2, MYO5A, MYOD1, NACC2, NAGLU, NAGS, NALCN, NANOG, NANOS2, NAV2, NCAPG2, NCBP2, NCKAP1, NCKAP1L, NCOA1, NCOA2, NCOA4, NCOR1, NCS1, NDEL1, NDST4, NDUFA6, NDUFB10, NDUFS8, NEDD8, NEK7, NES, NETO1, NEU1, NEUROD1, NF1, NF2, NFAT5, NFIB, NFKB1, NFKBIA, NFKBID, NFKBIZ, NHERF1, NHLRC1, NIPBL, NKX2-3, NKX6-1, NKX6-2, NLGN3, NLRP6, NLRX1, NME5, NMT1, NOD1, NOD2, NOG, NOTCH1, NOTCH2, NOTCH3, NOX4, NPAS4, NPM2, NPPA, NPR1, NPR2, NPR3, NPRL2, NPRL3, NPTX1, NPY5R, NR0B1, NR1H2, NR2E1, NR4A1, NR4A3, NR6A1, NRG1, NRG3, NRP1, NRP2, NRROS, NSUN2, NSUN6, NTF4, NTRK2, NTRK3, NTSR1, NUDT18, NUP160, NUP214, NUP35, NUP62, NUP88, NUPR2, NUS1, NUTF2, OAS3, OCSTAMP, ODAD3, OGG1, OGT, ONECUT2, OPHN1, OPRK1, OR10P1, OR1A2, OR2M3, OR2T10, OR51F2, OR56A4, OSR2, OVOL2, P2RX2, P2RX4, P2RX5, P2RX7, P2RY1, P2RY12, P2RY6, P3H1, PABIR1, PAF1, PAFAH1B1, PAK1, PAK4, PARK7, PARP1, PARP14, PAWR, PAX2, PAXIP1, PCBP2, PCK2, PCOLCE, PCSK9, PDCD10, PDCD1LG2, PDCD4, PDE4D, PDE5A, PDE8A, PDGFRA, PDK4, PDPK1, PEA15, PEF1, PEX13, PEX2, PF4, PFKFB1, PGP, PHACTR1, PHETA1, PHIP, PHKG2, PIBF1, PIDD1, PIGT, PIK3C2A, PIK3R1, PIK3R3, PIM1, PIN1, PINK1, PINX1, PIP4K2A, PIP5K1C, PIWIL2, PKHD1, PKIA, PKN2, PLA2G10, PLA2G12B, PLA2G15, PLA2G1B, PLA2G2D, PLA2G6, PLAAT2, PLCB1, PLCD3, PLCG1, PLCG2, PLD6, PLEKHG3, PLEKHG4B, PLEKHH2, PLEKHJ1, PLEKHM1, PLK1, PLK2, PLK3, PLSCR5, PLXNB3, PLXND1, PMEL, PML, PMP22, PMVK, PNMA1, PNPLA2, POFUT2, POLD3, POLR1E, POLR2A, POLR2H, POLR2J, POLR2K, POLR2L, PON1, POT1, POU1F1, PPARA, PPARD, PPARG, PPARGC1A, PPAT, PPCDC, PPIF, PPM1B, PPM1L, PPM1M, PPP1CA, PPP1R10, PPP1R3E, PPP1R9A, PPP3CA, PPP3R1, PPP6R3, PRDM1, PRDM16, PRDM7, PRDX2, PRDX4, PRKACA, PRKACB, PRKAG3, PRKAR1A, PRKCE, PRKCI, PRKCQ, PRKD2, PRKG1, PROS1, PROX1, PRPF19, PRPF8, PRPS2, PSEN1, PSMA4, PSMA8, PSMB1, PSMB11, PSMB3, PSMB6, PSMB7, PSMB8, PSMB9, PSMC4, PSMC6, PSMD10, PSMD3, PSME4, PTAFR, PTCH1, PTEN, PTGDR2, PTGR3, PTGS2, PTK2B, PTN, PTP4A3, PTPN11, PTPN2, PTPN22, PTPN23, PTPRC, PTPRO, PTPRS, PTTG2, PYCARD, PYDC2, PYGO1, PYHIN1, RAB10, RAB11A, RAB11FIP1, RAB11FIP3, RAB20, RAB21, RAB23, RAB27B, RAB29, RAB31, RAB3A, RACK1, RAD51, RAF1, RALB, RAMP3, RAPGEF3, RARA, RARB, RARRES2, RBM10, RBM25, RBM26, RBMX, RC3H2, RCC2, RCVRN, RDH10, RDX, REG1B, RELB, RELN, RET, RFC4, RFFL, RFX6, RGCC, RGS14, RGS19, RGS2, RGS9, RHOA, RHOBTB1, RHOBTB3, RHOC, RHOD, RHOQ, RIDA, RIF1, RILPL2, RIMS1, RIOK3, RIPK1, RIPK2, RNASE7, RNF20, RNF207, RNF212, ROBO2, ROCK2, ROM1, RP1, RPL10, RPL17, RPL23A, RPL28, RPS19, RPS28, RPS6KB1, RRAGA, RRM2B, RRP1B, RRS1, RTN4R, RTTN, RUBCN, RUNDC3A, RWDD3, S100B, SALL1, SAMD5, SAMD8, SARM1, SATB2, SAV1, SAXO6, SCARB1, SCD5, SCIN, SCN1B, SCN4B, SDC4, SDCCAG8, SDF2L1, SDHB, SEC16A, SEC23A, SEC24A, SEC61B, SEC63, SELENOS, SEMA3C, SEMA3D, SEMA4C, SEMA4D, SEMA4G, SEMA6C, SERPINE1, SERPINE2, SERPINF2, SERPING1, SERPINH1, SESN1, SETD2, SETD7, SETMAR, SEZ6, SF3B6, SFRP1, SFTPB, SGCD, SGF29, SGK3, SGPL1, SGSM3, SH3KBP1, SH3RF1, SH3RF2, SHANK1, SHANK2, SHH, SHISA5, SHOX2, SIAH3, SIN3A, SIRPA, SIRT1, SIX4, SLC12A2, SLC12A8, SLC16A8, SLC17A7, SLC19A2, SLC1A6, SLC22A6, SLC24A4, SLC25A12, SLC25A18, SLC25A6, SLC26A4, SLC26A5, SLC2A4, SLC2A5, SLC2A8, SLC30A9, SLC36A2, SLC36A3, SLC37A1, SLC37A4, SLC38A3, SLC44A1, SLC46A1, SLC7A11, SLC7A9, SLC8A1, SLC9A1, SLC9A6, SLC9A9, SLC9B2, SLIT2, SLU7, SLX1A, SMAD3, SMAD4, SMAD6, SMAD7, SMARCA5, SMARCB1, SMC1A, SMC5, SMG6, SMO, SMOC2, SMPD3, SMS, SNAI1, SNAP25, SNAPIN, SNCA, SNPH, SNRPG, SNW1, SNX17, SNX4, SOAT1, SOD2, SORBS1, SOSTDC1, SOX11, SOX21, SOX30, SOX4, SOX6, SOX8, SOX9, SP1, SPICE1, SPIDR, SPINK5, SPIRE2, SPN, SPON2, SPRR1B, SPRY1, SPRY2, SPRY3, SPRY4, SPTBN4, SPX, SQSTM1, SRC, SRD5A3, SREBF1, SRF, SRI, SRSF3, SRSF6, SSC5D, SSH3, ST6GAL1, ST6GALNAC3, STAC3, STAG1, STARD13, STBD1, STIL, STIM2, STK25, STOM, STX19, STX1B, STX2, STXBP4, STXBP5L, SUFU, SULF2, SUPT6H, SVIP, SYK, SYNC, SYNCRIP, SYT10, SYT11, SYT17, SYT2, SYT4, SYTL2, TAB1, TAB3, TAC1, TADA2A, TAF1D, TAL1, TAOK1, TAOK2, TAOK3, TAPT1, TARDBP, TARM1, TAS1R1, TAS2R14, TBC1D10B, TBC1D20, TBK1, TBPL1, TBR1, TBX1, TBX20, TBX21, TBX5, TBXT, TCF7, TCFL5, TDRD5, TECRL, TENM4, TENT2, TERF2, TERF2IP, TERT, TET2, TFAP2B, TFAP4, TFDP1, TFRC, TGFA, TGFB1, TGFBR1, TGFBR2, TH, THBS3, THOC1, THRB, TIAM1, TIMP1, TK2, TLR1, TLR4, TLR6, TMC1, TMED1, TMEM11, TMEM38A, TMEM64, TMEM65, TMOD3, TMSB15A, TNF, TNFAIP3, TNFRSF13C, TNFRSF21, TNFRSF9, TNFSF11, TNFSF13, TNFSF14, TNFSF4, TNIP1, TNNT3, TOLLIP, TOP2A, TOP2B, TOR1A, TP53, TPPP3, TRAF2, TRAP1, TRAPPC2L, TRDN, TRERF1, TREX1, TREX2, TRIAP1, TRIM15, TRIM22, TRIM40, TRIM54, TRIM56, TRIM6, TRIM71, TRIOBP, TRIP13, TRMT112, TRPM4, TRPV1, TRPV2, TRPV3, TSC1, TSG101, TSLP, TSPO, TSPOAP1, TTBK1, TTBK2, TTC7A, TTK, TTLL1, TUBB4B, TUBG2, TUBGCP2, TUBGCP3, TUT4, TWF2, TWIST1, TXNDC12, TXNIP, TYSND1, UBA52, UBAC2, UBC, UBE2B, UBE2G2, UBE2K, UBE2L3, UBQLN2, UBXN1, UCHL5, UCK1, UCN, UFD1, UFL1, UFSP2, UGT1A4, UGT1A8, UGT2A1, UGT8, ULBP1, UMOD, UNG, UPF2, UPP2, UQCC2, UQCR11, USB1, USP14, USP33, USP39, USPL1, UTRN, VAMP2, VAMP7, VAMP8, VASN, VAX1, VAX2, VCL, VDAC2, VEGFA, VEGFD, VIL1, VIRMA, VMP1, VPS13A, VPS13D, VPS25, VPS33A, VPS41, VPS4A, VSIR, WASHC2C, WASL, WDR18, WDR45, WDR46, WDR77, WDR82, WDTC1, WFDC6, WHRN, WIPI2, WNK2, WNT1, WNT11, WNT16, WNT3, WNT3A, WNT4, WNT5A, WNT7A, WRAP53, WRN, WT1, XDH, XIRP2, XRCC3, YAP1, YTHDF1, YTHDF2, YWHAH, YWHAZ, YY1, ZBP1, ZBTB14, ZBTB18, ZBTB7A, ZBTB7B, ZC3H12A, ZCCHC4, ZDHHC1, ZDHHC18, ZEB2, ZFAND6, ZFP36L1, ZFP36L2, ZFPM2, ZFX, ZFYVE28, ZIC1, ZNF365, ZNF639, ZNF675, ZNF76, ZP1, ZSWIM2, ZSWIM8
Column: bt-30-1-98-supple2.xlsx-GO_BP-Unnamed_45

Genes (1838): A4GALT, AAAS, ABCA7, ABCC8, ABCD2, ABCG8, ABHD5, ABL1, ACADL, ACADVL, ACAP3, ACAT1, ACE, ACKR3, ACP5, ACSL3, ACSM1, ACTN3, ACVR1C, ACVR2A, ADAM9, ADAMTS1, ADAMTS3, ADAMTS9, ADARB1, ADARB2, ADAT3, ADCY3, ADCY4, ADCYAP1, ADCYAP1R1, ADD1, ADD2, ADGRA2, ADGRB1, ADGRF5, ADH4, ADH6, ADI1, ADIPOQ, ADM, ADNP, ADORA2A, ADORA2B, ADRA2B, ADRA2C, ADRB1, ADRB2, AFMID, AGRN, AGTR1, AHCYL2, AHR, AJAP1, AJUBA, AK9, AKIRIN1, AKR1B1, AKR1B10, AKT1, ALDH3A1, ALDH3B1, ALDH5A1, ALDOA, ALDOB, ALG5, ALKBH3, ALKBH5, ALOX15B, AMBRA1, AMD1, AMER1, AMH, AMOT, ANAPC10, ANAPC4, ANGPT1, ANK2, ANKLE2, ANKRD2, ANKRD54, ANLN, ANO6, ANXA1, ANXA2, AP1M1, AP2A1, AP3B1, APAF1, APBA2, APC, APCDD1, APLF, APOA1, APOA2, APOA4, APOBEC3A, APOBEC3D, APOBEC3F, APOC1, APOC3, APOD, APOE, APOH, APPL1, AQP9, AR, ARAP1, ARC, AREG, ARF1, ARF3, ARF4, ARFGEF1, ARG1, ARG2, ARHGAP44, ARHGEF19, ARHGEF26, ARHGEF5, ARID1A, ARIH1, ARIH2, ARL2BP, ARNT, ARPP19, ARRB1, ARRB2, ARX, ASB10, ASF1A, ASPA, ASRGL1, ATG13, ATG4A, ATG7, ATM, ATP1A1, ATP1A2, ATP1B3, ATP2A2, ATP2B2, ATP2B4, ATP5MF, ATP5PF, ATP6V1A, ATP6V1B1, ATP6V1E1, ATP6V1G2, ATP7A, ATP8A1, ATPSCKMT, ATRX, AURKA, AUTS2, AVPR2, AWAT2, AXIN2, AXL, AZU1, B4GALT2, B4GALT5, BAD, BAG6, BAIAP2, BANF1, BANK1, BARD1, BAX, BBS1, BBS4, BBS5, BCAP31, BCAS3, BCL2, BCL2L1, BCL3, BDH2, BDKRB2, BECN1, BECN2, BHMT2, BICD1, BIN3, BIRC7, BLOC1S5, BMP10, BMP15, BMP3, BMP4, BMP6, BMP7, BMPER, BMS1, BNIP3, BOK, BRCA2, BRINP1, BST1, BSX, BTK, BTN3A2, BTN3A3, BTNL3, BUB1, C10orf71, C1QTNF12, C1QTNF5, C21orf91, C5AR1, CA7, CAB39, CACNA1C, CACNG7, CALB1, CALM1, CALM2, CALM3, CALR, CALY, CAMSAP2, CAPN3, CAPZA1, CARD11, CARD16, CARD9, CARMIL2, CARS1, CARTPT, CASP1, CASP4, CATSPER2, CATSPERZ, CAV1, CAV3, CBL, CBLB, CCAR2, CCBE1, CCDC3, CCDC63, CCDC87, CCL16, CCL21, CCL25, CCL26, CCL3, CCL5, CCM2L, CCN1, CCNB1, CCNO, CCNT2, CCR2, CCR4, CCR5, CCR7, CCT5, CCT8, CD160, CD1A, CD1E, CD274, CD28, CD300A, CD4, CD55, CD80, CD83, CDC20, CDC25A, CDC26, CDC42EP4, CDC7, CDCA2, CDCA8, CDH23, CDHR1, CDK1, CDK10, CDK12, CDK5R1, CDKAL1, CDKN1A, CDKN1C, CDKN2B, CDX2, CDX4, CEACAM1, CEACAM8, CEBPA, CEBPB, CEBPE, CEL, CELSR2, CENPH, CEP120, CEP162, CEP250, CERK, CERS6, CFAP206, CFL1, CFL2, CFTR, CGRRF1, CHCHD10, CHCHD4, CHEK1, CHGA, CHI3L1, CHIA, CHKA, CHML, CHMP1B, CHMP2A, CHMP2B, CHMP4B, CHN1, CHP1, CHRM4, CHRNA1, CHRNA7, CHRNB1, CHRNB3, CHRND, CHST7, CHSY1, CHTOP, CHUK, CIB1, CIRBP, CISD2, CITED2, CKLF, CKM, CLASP1, CLASP2, CLDN17, CLDN3, CLEC16A, CLEC9A, CLN3, CLOCK, CLPSL1, CLSTN3, CLU, CMTM7, CNEP1R1, CNIH2, CNOT1, CNOT11, CNOT6L, CNOT7, CNP, CNR1, CNST, CNTN1, CNTN2, CNTROB, COL11A1, COL12A1, COL1A2, COL26A1, COL27A1, COL3A1, COL4A1, COL9A2, COPB1, COPS5, COPS7A, COPS8, CORO1A, CORO2B, COX18, CPB2, CPLANE1, CPLX1, CPS1, CPT1B, CPTP, CRABP1, CREB1, CREB3L4, CRH, CRHR1, CRISPLD1, CROT, CRTC3, CRYGD, CRYZL2P-SEC16B, CSF1, CSF2, CSGALNACT1, CSK, CSMD3, CSN2, CSNK1D, CSNK1E, CSNK1G3, CSNK2A2, CSPG4, CSPG5, CST11, CST6, CTDNEP1, CTNNB1, CTNND1, CTR9, CTSC, CTTN, CUL3, CX3CR1, CXCL10, CXCL13, CXCL17, CXCL8, CXCR2, CXCR6, CYBB, CYC1, CYCS, CYLD, CYP11B2, CYP19A1, CYP1B1, CYP26B1, CYP27B1, CYP2A7, CYP2C8, CYP2D7, CYP2E1, CYP2S1, CYP3A4, CYP4A11, CYP4F2, CYP4V2, DAB2, DAB2IP, DAG1, DAND5, DAPK3, DCHS1, DCN, DCTN5, DDAH1, DDB1, DDB2, DDC, DDHD2, DDIAS, DDIT3, DDX11, DDX39A, DDX3X, DDX60, DEFA3, DEFB129, DEFB4A, DEK, DGAT2, DGKQ, DHCR24, DHFR, DHX36, DHX9, DIAPH1, DIO3, DKK1, DLD, DLG1, DLG2, DLG4, DLL4, DLX5, DLX6, DMD, DMRT1, DMTN, DNAH7, DNAJC1, DNASE1, DNM1, DNMT3A, DNMT3B, DNMT3L, DOCK1, DOCK4, DPEP1, DPH3, DPH5, DPP6, DPY19L3, DPYS, DPYSL3, DRAM2, DRD1, DRD3, DRD4, DROSHA, DSC1, DSC2, DSG1, DTX3L, DUSP10, DUSP12, DUSP15, DUSP22, DVL1, DVL2, DVL3, DYDC1, DYNC1I2, DYRK1A, E2F1, E2F4, E4F1, ECH1, ECI1, ECT2, EDN1, EDN3, EDNRA, EDNRB, EEF2, EFL1, EFNA2, EFNB1, EFNB2, EGF, EGFR, EGR3, EHD1, EHD3, EIF1B, EIF2AK3, EIF2S1, EIF4A3, EIF5AL1, ELAPOR1, ELK1, ELOVL7, EMB, EMC10, EMILIN1, EMP2, EMX1, ENDOG, ENG, ENPP2, ENSA, ENTPD3, EPB41, EPB41L5, EPHA2, EPHA3, EPHA7, EPHB1, EPHB2, EPHB3, EPHB4, EPOR, ERBB2, ERBB3, ERCC1, ERCC6, ERG28, ERN1, ERN2, ERO1A, ESM1, ESR1, ESRRA, ESRRB, ETFB, ETS1, ETV2, EXOSC2, EXTL2, EYA1, EZH2, EZR, F2, F2R, F2RL1, F7, FABP1, FABP3, FADD, FAM162A, FAM3A, FANCD2, FANCG, FASN, FBN1, FBXO22, FBXO32, FBXO4, FBXO7, FBXW7, FBXW8, FCER1G, FCGR2B, FCHO2, FCRL3, FDFT1, FDXR, FERRY3, FFAR3, FGA, FGB, FGD1, FGF12, FGF13, FGF2, FGF21, FGF8, FGFR1, FGFR2, FGFR4, FGG, FHL1, FHL2, FHOD3, FKBP1A, FLNA, FLT3, FMC1, FMO1, FMR1, FOSB, FOXA1, FOXA2, FOXC1, FOXC2, FOXJ1, FOXO1, FOXO3, FOXP1, FRS2, FRZB, FSCN3, FSHB, FST, FUS, FUZ, FXN, FXYD2, FYB2, FZD1, FZD4, FZD5, FZD9, FZR1, G6PC1, GAB1, GABARAP, GABRA1, GABRG2, GABRP, GAL, GALK1, GALNT18, GALNT3, GART, GAS6, GATA1, GATA3, GATA4, GBA1, GBP1, GBX2, GCC2, GCKR, GCLC, GDF9, GDI1, GFI1, GGA1, GGTLC3, GH1, GHRHR, GHRL, GIPC1, GIT1, GJA5, GJB5, GJD3, GK5, GLCE, GLE1, GLI1, GLI2, GLI3, GLRA1, GLRB, GMPS, GNA11, GNA13, GNAI1, GNAI3, GNAT2, GNG2, GNGT1, GNL3L, GNRH1, GP1BA, GPAM, GPAT3, GPC3, GPER1, GPM6B, GPNMB, GPR143, GPR37L1, GPR68, GPX1, GPX4, GRB10, GRB2, GREB1L, GRIK5, GRIN1, GRIN2A, GRIN2B, GRIN3A, GRM2, GRM6, GRM8, GRPEL1, GSG1L, GSK3A, GSK3B, GSN, GSTP1, GSTT1, GTF2A1L, GTF2H2, GTPBP4, GTSE1, GUCA1C, GZMB, H1-0, H1-1, H1-5, H1-8, H2BC1, H2BC12, H3-3A, H4C11, H4C3, H4C6, HACD2, HACD3, HAND2, HAP1, HAS2, HAUS5, HAVCR2, HAX1, HBA1, HBA2, HBB, HBZ, HCK, HCLS1, HCN1, HDAC2, HDAC4, HDAC9, HDGFL3, HEATR1, HES1, HES5, HEY2, HFE, HGF, HHEX, HIF1A, HILPDA, HIPK2, HIPK3, HK2, HLA-C, HLA-F, HLA-G, HMG20B, HMGA2, HMGB1, HMOX1, HNF1B, HNF4A, HNMT, HNRNPA1, HNRNPA2B1, HORMAD2, HOXA9, HOXB13, HOXB2, HOXB6, HOXD11, HOXD13, HOXD3, HPN, HPRT1, HPSE, HRAS, HRH2, HS3ST6, HSD3B2, HSD3B7, HSF1, HSF2BP, HSP90AB1, HSPA1B, HSPA5, HSPA8, HSPB8, HSPG2, HTD2, HTR1B, HTR2A, HTR2B, HTR6, HTT, HYAL1, HYAL2, ICAM1, ID1, ID2, IDH2, IDO1, IFI6, IFIT2, IFNA1, IFNA14, IFNA17, IFNB1, IFNG, IFT122, IFT20, IFT25, IFT54, IFT81, IGF1, IGFBP3, IGFBP4, IGSF22, IHH, IHO1, IKBKE, IL10, IL12A, IL12B, IL12RB1, IL12RB2, IL15, IL17D, IL17RC, IL18, IL1A, IL1B, IL1R1, IL1RAPL1, IL2, IL33, IL37, IL4, IL4R, IL6, IL7, IL7R, ILK, ING2, INHBA, INO80, INPP5E, INPP5F, INPP5J, INPP5K, INS, INSL6, INSR, INTS14, INTS2, IPPK, IRAK1, IRAK3, IRF4, IRF6, IRGM, IRS1, IRS2, ISYNA1, ITCH, ITGA1, ITGA2B, ITGA6, ITGB1, ITGB1BP1, ITGB3, ITPKA, ITPR1, ITPR2, ITPR3, IVD, JAGN1, JAK2, JAK3, JPH4, JUN, KANK3, KANK4, KAT5, KATNAL2, KATNB1, KCNA2, KCNA5, KCNB1, KCND2, KCNG2, KCNH2, KCNIP2, KCNJ11, KCNJ15, KCNK1, KCNMB1, KCNQ1, KDM1A, KDM5A, KDM5B, KEL, KHDRBS1, KHDRBS3, KHK, KIF26B, KIF2C, KIF3A, KIF4A, KIFC1, KIR2DL4, KISS1, KIT, KL, KLHL22, KLK5, KLRK1, KPNA1, KREMEN1, KRT17, KRT18, KRT6A, L1CAM, LAMA5, LAMTOR5, LAPTM4B, LBX1, LCN2, LDLR, LEF1, LEMD3, LEP, LFNG, LGALS9, LGMN, LHFPL4, LHX8, LIG3, LILRA2, LILRB1, LILRB3, LIMS1, LIPC, LLGL2, LMAN2L, LMO3, LMO4, LOC102724197, LPAR1, LPAR3, LPIN1, LPL, LPXN, LRFN5, LRGUK, LRP11, LRP8, LRRC26, LRRK2, LTB4R, LTBP3, LTF, LUC7L3, LY6G6D, LY6H, LY86, LYN, LYPD1, LZTR1, LZTS1, M1AP, MAD2L2, MAGOHB, MALSU1, MAP3K2, MAP3K21, MAP3K4, MAP3K5, MAP4K5, MAPK1, MAPK11, MAPK14, MAPK3, MAPK6, MAPK7, MAPK8, MAPT, MASTL, MATN4, MBP, MCEE, MCM4, MCOLN2, MDM4, MEAF6, MECP2, MED1, MED4, MEF2A, MEF2C, MEGF10, MEIS1, MEN1, MESD, MESP1, MET, MFN1, MGMT, MICALL1, MICALL2, MICB, MIEF1, MIF, MINAR1, MKKS, MLH1, MLLT11, MLLT3, MLYCD, MMAB, MMP11, MMP15, MMP19, MMP8, MMP9, MOCS3, MOXD1, MPC1, MRPL22, MRPL48, MRPS18C, MSH6, MSLN, MSN, MT-CO1, MT-CO3, MT-CYB, MT-ND4, MT-ND6, MTCH1, MTHFD1, MTIF2, MTMR8, MTMR9, MTOR, MTPN, MUC1, MUC17, MUC7, MUCL1, MX1, MYB, MYBBP1A, MYBPC1, MYC, MYCBP2, MYF5, MYH7, MYL2, MYL6B, MYLK, MYO16, MYO1G, MYO7A, MYOC, MYOG, MYOM1, MYOZ1, MYSM1, NADK, NAIP, NAV3, NCAPH2, NCBP2, NCF1, NCKAP1L, NCOA1, NCOA3, NCOR2, NCR3, NCS1, NDEL1, NDST1, NDUFA7, NDUFC1, NDUFV2, NECTIN3, NEFL, NEK4, NELFB, NEO1, NEU2, NEUROD2, NEUROG1, NEUROG3, NF1, NF2, NFATC4, NFE2L2, NFKBID, NFYA, NHERF1, NHLRC1, NIBAN2, NIPBL, NKD1, NLGN1, NLRP1, NLRX1, NME1, NMU, NMUR2, NOCT, NOD2, NODAL, NOM1, NOP53, NOS3, NOX4, NPC1, NPFFR2, NPHP3, NPHS2, NPNT, NPR3, NPTN, NPTX2, NPY, NR1D1, NR1H2, NR1H4, NR2E1, NR2F6, NR4A3, NRG1, NRIP1, NRP1, NRXN1, NSD2, NSF, NSMAF, NSMCE1, NT5C1A, NTRK1, NTRK3, NTSR1, NUP107, NUP54, NUP62, NUP98, NUS1, NWD2, NXNL2, OAT, OGA, OMD, OPA1, OPN1LW, OPN1MW, OR10AD1, OR13F1, OR1A2, OR2T12, OR2T4, OR52R1, OR56A1, OS9, OSTC, OSTN, OVGP1, OVOL2, OXSM, OXT, P2RX2, P2RX4, P2RX7, P2RY4, P2RY6, P3H3, PADI2, PAFAH1B1, PAGR1, PAK1, PAK4, PAPPA2, PARP1, PAX2, PAXIP1, PBX1, PCLO, PCNT, PDE4B, PDE9A, PDGFC, PDGFRB, PDIA3, PDLIM5, PDPK1, PDX1, PDXP, PDZD8, PEF1, PELO, PEMT, PENK, PEX14, PEX5, PF4V1, PFKFB2, PFN1, PGAM4, PGLYRP1, PGLYRP4, PHB2, PHF14, PHPT1, PI4K2A, PIAS3, PIBF1, PIGA, PIGO, PIH1D1, PIK3AP1, PIK3C2B, PIK3CB, PIK3R1, PIK3R5, PINK1, PINX1, PIP5K1C, PIP5KL1, PITX2, PIWIL2, PKN1, PLA2G2A, PLA2G4F, PLA2G5, PLA2G7, PLAAT3, PLAUR, PLCB1, PLCB2, PLCD3, PLCG2, PLCH2, PLCL2, PLEKHA1, PLIN5, PLK1, PLK2, PLK4, PLN, PLPP4, PLXNA1, PLXNA2, PLXNA4, PLXNB2, PLXND1, PNP, POLDIP2, POLE3, POLG2, POLR2A, POLR2B, POLR2I, POLR2K, POLR2L, POMZP3, POSTN, POU3F1, POU3F2, POU4F1, PP2D1, PPARG, PPARGC1A, PPARGC1B, PPIAL4G, PPIB, PPIH, PPIP5K2, PPP1CA, PPP1CB, PPP1R16B, PPP1R35, PPP2R1A, PPP4C, PPP4R4, PPP6C, PRAF2, PRDM1, PRDX4, PRICKLE1, PRKAA1, PRKACA, PRKACB, PRKAG2, PRKCH, PRKCI, PRKCZ, PRKD2, PRKN, PRMT1, PRMT2, PRMT5, PRMT7, PRNP, PROX1, PRPF19, PRPF8, PRPSAP2, PSMA5, PSMA8, PSMB10, PSMB11, PSMB2, PSMB4, PSMB7, PSMB8, PSMB9, PSMC5, PSMD1, PSMD4, PSMD9, PTAFR, PTBP1, PTCD1, PTCD3, PTCH1, PTGDR2, PTGES2, PTGES3, PTGR3, PTGS2, PTH, PTK2, PTK7, PTP4A3, PTPDC1, PTPN1, PTPN11, PTPN2, PTPN6, PTPRC, PTPRJ, PTPRK, PTPRO, PXDNL, PYCARD, PYDC1, PYHIN1, QRFP, RAB31, RAB3C, RAB40C, RAB7A, RAB8A, RABL2B, RAC1, RACK1, RAD51C, RAET1G, RAG1, RAI1, RALBP1, RAP1GAP2, RAPGEF1, RAPGEF3, RARG, RB1, RBCK1, RBL2, RBM14, RBM20, RBM4, RECQL5, RELB, REST, RETN, RFC2, RFC5, RFFL, RFX3, RGCC, RGL2, RGR, RGS14, RHOB, RHOQ, RIF1, RIPK1, RIPK2, RNF139, RNF152, RNF168, RNF180, RNF19B, RNF40, RNF5, RNF6, RNF8, RNPS1, ROBO1, ROCK1, ROCK2, RORB, RP1, RPA4, RPE65, RPL11, RPL18, RPL23, RPL24, RPL29, RPL5, RPP25, RRAGA, RRP8, RRS1, RTN4, RTP3, RUNX2, RUVBL1, RXRA, S100A1, S100A7, SAMD14, SAMD4A, SAMD8, SASH1, SAXO1, SCARB2, SCARF2, SCD, SCN2B, SCN5A, SCOC, SCP2, SCRIB, SEC61A1, SEL1L, SEMA3B, SEMA3D, SEMA4B, SEMA5A, SEMA5B, SEMA6B, SEPHS2, SERP1, SERPINA1, SERPINB13, SERPINB2, SERPINE2, SESN1, SESN2, SESN3, SETDB2, SEZ6, SFN, SFPQ, SFRP1, SFRP2, SFSWAP, SFTPC, SGO2, SGTB, SH2B1, SH2D1B, SHANK2, SHANK3, SHH, SHLD1, SHLD2, SHLD3, SHOX2, SIK1, SIPA1L3, SIRPB1, SIRT1, SIRT2, SIRT3, SIX1, SIX4, SKI, SKIC8, SKP1, SLC12A3, SLC12A6, SLC12A7, SLC17A3, SLC17A6, SLC1A7, SLC25A2, SLC25A24, SLC25A37, SLC25A6, SLC27A2, SLC30A9, SLC31A2, SLC35B4, SLC35D2, SLC38A10, SLC38A7, SLC4A10, SLC51B, SLC52A3, SLC66A2, SLC7A11, SLC7A2, SLC8A3, SLC9A1, SLC9C1, SLIT2, SLPI, SLX1B, SMAD3, SMAD4, SMAD5, SMAD7, SMARCAD1, SMC1A, SMCHD1, SMCP, SMCR8, SMG6, SMO, SMPD3, SMS, SMTNL1, SMYD3, SNAP23, SNAP25, SNAPIN, SNCA, SNCB, SNF8, SNIP1, SNW1, SNX10, SNX4, SOCS1, SOCS2, SOCS3, SOCS7, SOD1, SOD2, SORCS3, SORL1, SOST, SOX1, SOX10, SOX11, SOX15, SOX17, SOX5, SOX6, SOX8, SPACA5, SPAG1, SPDL1, SPEF1, SPG7, SPHK1, SPIN1, SPIRE1, SPN, SPON2, SPP1, SPPL3, SPRR2A, SPRY1, SPRY2, SPTLC1, SREBF1, SREBF2, SRF, SRPX, SRPX2, SRSF4, SSNA1, ST3GAL1, STAC2, STAR, STAT3, STIL, STK10, STK11, STK25, STK39, STK40, STMN2, STON1, STUB1, STX17, STX2, STX6, STXBP1, STYX, SUCO, SULT2B1, SUN1, SUPT20H, SUPT6H, SYCE1, SYNPO, SYT11, SYT13, SYT4, SYT5, SYTL2, SZT2, TAC1, TACR3, TACSTD2, TAF9, TAOK1, TARDBP, TASOR, TBX20, TBX5, TBX6, TCF21, TCIRG1, TCP1, TENT2, TENT4B, TERF2, TESC, TESK1, TEX14, TFDP2, TFIP11, TGFB1, TGFB2, TGFB3, TGFBR2, TGFBR3, TH, THBS1, THG1L, THOC1, THY1, TIAM1, TICAM1, TIFAB, TIGD5, TIMM13, TIMM29, TIMM44, TIMP2, TKFC, TLR2, TLR3, TLR8, TLR9, TMBIM6, TMC2, TMEM131L, TMEM132D, TMSB4X, TMTC3, TNC, TNF, TNFAIP3, TNFRSF11A, TNFRSF17, TNFRSF1A, TNFSF10, TNFSF11, TNFSF4, TNIP1, TNKS, TNKS2, TNXB, TOMM20L, TOMM40, TOP2B, TOPORS, TP53BP2, TP63, TPH2, TPM1, TPO, TPRG1L, TRAF2, TRAIP, TREM2, TRIAP1, TRIM22, TRIM25, TRIM27, TRIM44, TRIM59, TRIM9, TRMT10B, TRMT10C, TRMT61A, TRPM4, TRPM8, TSC2, TSG101, TSLIG3A, TSPO, TTC39B, TTL, TUBB, TUBB2B, TUBG2, TWF1, TWF2, TXNDC11, TXNDC12, TXNIP, TYMS, UBA6, UBASH3B, UBB, UBD, UBE2B, UBE2H, UBE2J1, UBIAD1, UBL4B, UBQLN1, UBR5, UCHL1, UFL1, UGT1A1, UGT1A7, UGT2B11, UNC5B, UPK1A, USP10, USP16, USP18, USP19, USP22, USP4, USP46, UXT, VAMP7, VAX1, VCAM1, VCP, VEGFA, VILL, VMA12, VPS11, VPS28, VPS37D, VPS4A, VPS53, VSX1, VTI1B, VWC2, WASL, WBP2, WDR1, WDR19, WDR77, WEE2, WHAMM, WHRN, WIPF2, WLS, WNT1, WNT10B, WNT11, WNT16, WNT2, WNT2B, WNT4, XAB2, XBP1, XKR9, XPO1, XPO4, XPO6, XRCC1, XRCC3, XRCC6, YAP1, YWHAB, YWHAH, ZAN, ZBTB1, ZC3H12A, ZC3H3, ZDHHC12, ZEB2, ZFHX3, ZFP36, ZFPM1, ZFYVE27, ZGPAT, ZMPSTE24, ZMYND8, ZNF143, ZNF148, ZNF205, ZNF207, ZNF365, ZNF385A, ZNF451, ZNF639, ZNF675, ZNF830, ZP3, ZPR1
Column: bt-30-1-98-supple2.xlsx-GO_BP-Unnamed_46

Paper: PMC8724844 (part 26 of 138)
